Source: Rummagene, which extracts columns of genes from supplementary tables. Genes are given as human symbols even where the study used another organism, and not in the table's order.

Genes (6): ARHGEF11, DECR1, DPYSL3, MECP2, NFE2L3, PIKFYVE
Column: Table_4.XLSX-ASD-related_risk-Unnamed_259
Caption: by fold-change signs x –log10 [p-value]—were positively enriched for ASD-related gene sets (summarized in **Supplementary Tables S4**)  Click here for additional data file

Genes (6): APC2, DRD1, LAP3, MED13L, NFKBIL1, OTUB1
Column: Table_4.XLSX-ASD-related_risk-Unnamed_260
Caption: by fold-change signs x –log10 [p-value]—were positively enriched for ASD-related gene sets (summarized in **Supplementary Tables S4**)  Click here for additional data file

Genes (6): DRD2, FGR, MEF2C, MPHOSPH8, NIN, SPTBN1
Column: Table_4.XLSX-ASD-related_risk-Unnamed_261
Caption: by fold-change signs x –log10 [p-value]—were positively enriched for ASD-related gene sets (summarized in **Supplementary Tables S4**)  Click here for additional data file

Genes (6): CEND1, CHPT1, DSCAM, HDLBP, MET, NINL
Column: Table_4.XLSX-ASD-related_risk-Unnamed_262
Caption: by fold-change signs x –log10 [p-value]—were positively enriched for ASD-related gene sets (summarized in **Supplementary Tables S4**)  Click here for additional data file

Genes (6): DST, MFRP, NMT1, OGDHL, STK25, STOX1
Column: Table_4.XLSX-ASD-related_risk-Unnamed_263
Caption: by fold-change signs x –log10 [p-value]—were positively enriched for ASD-related gene sets (summarized in **Supplementary Tables S4**)  Click here for additional data file

Genes (6): BIRC6, DUSP15, HADHB, MIB1, NUDT17, PPP1R7
Column: Table_4.XLSX-ASD-related_risk-Unnamed_264
Caption: by fold-change signs x –log10 [p-value]—were positively enriched for ASD-related gene sets (summarized in **Supplementary Tables S4**)  Click here for additional data file

Genes (6): AAK1, ALDH1L1, DVL1, MKX, MRTFB, NXPE4
Column: Table_4.XLSX-ASD-related_risk-Unnamed_265
Caption: by fold-change signs x –log10 [p-value]—were positively enriched for ASD-related gene sets (summarized in **Supplementary Tables S4**)  Click here for additional data file

Genes (6): DVL3, LRP10, MNT, NPTN, OLFM3, TRAK2
Column: Table_4.XLSX-ASD-related_risk-Unnamed_266
Caption: by fold-change signs x –log10 [p-value]—were positively enriched for ASD-related gene sets (summarized in **Supplementary Tables S4**)  Click here for additional data file

Genes (5): DYDC1, EPHA4, OR2T10, SLC9A6, ZFP36
Column: Table_4.XLSX-ASD-related_risk-Unnamed_267
Caption: by fold-change signs x –log10 [p-value]—were positively enriched for ASD-related gene sets (summarized in **Supplementary Tables S4**)  Click here for additional data file

Genes (6): CHD5, DYDC2, MSR1, NDRG4, OR4C11, TAGLN2
Column: Table_4.XLSX-ASD-related_risk-Unnamed_268
Caption: by fold-change signs x –log10 [p-value]—were positively enriched for ASD-related gene sets (summarized in **Supplementary Tables S4**)  Click here for additional data file

Genes (6): ASH1L, EFR3A, LRIG1, MTF1, NSF, OR52M1
Column: Table_4.XLSX-ASD-related_risk-Unnamed_269
Caption: by fold-change signs x –log10 [p-value]—were positively enriched for ASD-related gene sets (summarized in **Supplementary Tables S4**)  Click here for additional data file

Genes (6): ABCF2, DLGAP3, EGR2, MTHFR, NTRK2, P2RX5
Column: Table_4.XLSX-ASD-related_risk-Unnamed_270
Caption: by fold-change signs x –log10 [p-value]—were positively enriched for ASD-related gene sets (summarized in **Supplementary Tables S4**)  Click here for additional data file

Genes (6): ARHGEF2, C11orf87, EIF3G, ENTREP1, MTOR, PARD3B
Column: Table_4.XLSX-ASD-related_risk-Unnamed_271
Caption: by fold-change signs x –log10 [p-value]—were positively enriched for ASD-related gene sets (summarized in **Supplementary Tables S4**)  Click here for additional data file

Genes (6): AP2M1, EIF4E, MEF2D, MYH4, PAX5, PPP1R14B
Column: Table_4.XLSX-ASD-related_risk-Unnamed_272
Caption: by fold-change signs x –log10 [p-value]—were positively enriched for ASD-related gene sets (summarized in **Supplementary Tables S4**)  Click here for additional data file

Genes (6): DNAJC6, EIF4EBP2, EPB41L1, MGST1, MYO16, PCDHA13
Column: Table_4.XLSX-ASD-related_risk-Unnamed_273
Caption: by fold-change signs x –log10 [p-value]—were positively enriched for ASD-related gene sets (summarized in **Supplementary Tables S4**)  Click here for additional data file

Genes (6): ELAVL2, KIF21B, KLF15, MYO9B, PCOLCE, RPRML
Column: Table_4.XLSX-ASD-related_risk-Unnamed_274
Caption: by fold-change signs x –log10 [p-value]—were positively enriched for ASD-related gene sets (summarized in **Supplementary Tables S4**)  Click here for additional data file

Genes (6): ELAVL3, MAP7D1, MYT1L, PCSK2, RNF26, VANGL2
Column: Table_4.XLSX-ASD-related_risk-Unnamed_275
Caption: by fold-change signs x –log10 [p-value]—were positively enriched for ASD-related gene sets (summarized in **Supplementary Tables S4**)  Click here for additional data file

Genes (6): CD151, EML1, NAA15, PER2, PHKG2, SIPA1L2
Column: Table_4.XLSX-ASD-related_risk-Unnamed_276
Caption: by fold-change signs x –log10 [p-value]—were positively enriched for ASD-related gene sets (summarized in **Supplementary Tables S4**)  Click here for additional data file

Genes (6): AKT3, EN2, NAALADL2, PFKFB2, RHPN2, SNCB
Column: Table_4.XLSX-ASD-related_risk-Unnamed_277
Caption: by fold-change signs x –log10 [p-value]—were positively enriched for ASD-related gene sets (summarized in **Supplementary Tables S4**)  Click here for additional data file

Genes (6): CADPS2, EP400, IPO13, NAV2, PFKL, SUCLG2
Column: Table_4.XLSX-ASD-related_risk-Unnamed_278
Caption: by fold-change signs x –log10 [p-value]—were positively enriched for ASD-related gene sets (summarized in **Supplementary Tables S4**)  Click here for additional data file

Genes (6): EPC2, HLA-A, NBEA, ORC5, PLCD4, PRRC2C
Column: Table_4.XLSX-ASD-related_risk-Unnamed_279
Caption: by fold-change signs x –log10 [p-value]—were positively enriched for ASD-related gene sets (summarized in **Supplementary Tables S4**)  Click here for additional data file

Genes (6): ARID1A, EPHA6, GNAI2, NCKAP1, PLEKHO1, PRKAG2
Column: Table_4.XLSX-ASD-related_risk-Unnamed_280
Caption: by fold-change signs x –log10 [p-value]—were positively enriched for ASD-related gene sets (summarized in **Supplementary Tables S4**)  Click here for additional data file

Genes (6): ACTL6A, EPHB2, NCKAP5, POLRMT, SLC8A2, THY1
Column: Table_4.XLSX-ASD-related_risk-Unnamed_281
Caption: by fold-change signs x –log10 [p-value]—were positively enriched for ASD-related gene sets (summarized in **Supplementary Tables S4**)  Click here for additional data file

Genes (6): ATP6V1B2, CAMSAP2, EPHB6, IGFBP7, NSMCE3, PRSS38
Column: Table_4.XLSX-ASD-related_risk-Unnamed_282
Caption: by fold-change signs x –log10 [p-value]—were positively enriched for ASD-related gene sets (summarized in **Supplementary Tables S4**)  Click here for additional data file

Genes (6): ACTL6B, EPPK1, NDUFA5, PSD3, SGIP1, SRGN
Column: Table_4.XLSX-ASD-related_risk-Unnamed_283
Caption: by fold-change signs x –log10 [p-value]—were positively enriched for ASD-related gene sets (summarized in **Supplementary Tables S4**)  Click here for additional data file

Genes (6): EPS8, FOXO3, NEO1, PSMD12, SMAP2, TMT1A
Column: Table_4.XLSX-ASD-related_risk-Unnamed_284
Caption: by fold-change signs x –log10 [p-value]—were positively enriched for ASD-related gene sets (summarized in **Supplementary Tables S4**)  Click here for additional data file

Genes (6): ERBB4, IRF2BPL, LIX1, NF1, PTPN13, SYNGR1
Column: Table_4.XLSX-ASD-related_risk-Unnamed_285
Caption: by fold-change signs x –log10 [p-value]—were positively enriched for ASD-related gene sets (summarized in **Supplementary Tables S4**)  Click here for additional data file

Genes (6): EMSY, GPAM, NFIA, RAB2A, TRO, ZNF423
Column: Table_4.XLSX-ASD-related_risk-Unnamed_286
Caption: by fold-change signs x –log10 [p-value]—were positively enriched for ASD-related gene sets (summarized in **Supplementary Tables S4**)  Click here for additional data file

Genes (6): ERBIN, GFRA2, IQSEC3, NFIX, RAD21L1, RPN2
Column: Table_4.XLSX-ASD-related_risk-Unnamed_287
Caption: by fold-change signs x –log10 [p-value]—were positively enriched for ASD-related gene sets (summarized in **Supplementary Tables S4**)  Click here for additional data file

Genes (6): CAMK2G, EGR1, ERG, NINL, RCBTB1, TMX1
Column: Table_4.XLSX-ASD-related_risk-Unnamed_288
Caption: by fold-change signs x –log10 [p-value]—were positively enriched for ASD-related gene sets (summarized in **Supplementary Tables S4**)  Click here for additional data file

Genes (6): ERMN, MERTK, NIPBL, PFKP, PTK2B, REXO1
Column: Table_4.XLSX-ASD-related_risk-Unnamed_289
Caption: by fold-change signs x –log10 [p-value]—were positively enriched for ASD-related gene sets (summarized in **Supplementary Tables S4**)  Click here for additional data file

Genes (6): ESRRB, GPI, MAPK8IP1, NLGN1, OAF, RIPPLY1
Column: Table_4.XLSX-ASD-related_risk-Unnamed_290
Caption: by fold-change signs x –log10 [p-value]—were positively enriched for ASD-related gene sets (summarized in **Supplementary Tables S4**)  Click here for additional data file

Genes (6): DSE, ETFB, KRT222, NLGN3, RNF146, ZMIZ2
Column: Table_4.XLSX-ASD-related_risk-Unnamed_291
Caption: by fold-change signs x –log10 [p-value]—were positively enriched for ASD-related gene sets (summarized in **Supplementary Tables S4**)  Click here for additional data file

Genes (6): CIT, F13A1, MPP1, NLGN4X, RNF213, SHMT2
Column: Table_4.XLSX-ASD-related_risk-Unnamed_292
Caption: by fold-change signs x –log10 [p-value]—were positively enriched for ASD-related gene sets (summarized in **Supplementary Tables S4**)  Click here for additional data file

Genes (6): ARHGEF6, GABBR2, KCNIP4, MED13L, NLGN4Y, RPAP1
Column: Table_4.XLSX-ASD-related_risk-Unnamed_293
Caption: by fold-change signs x –log10 [p-value]—were positively enriched for ASD-related gene sets (summarized in **Supplementary Tables S4**)  Click here for additional data file

Genes (6): GRIN1, LRP1, NOS2, NPAS2, RPS6KA3, SCRG1
Column: Table_4.XLSX-ASD-related_risk-Unnamed_294
Caption: by fold-change signs x –log10 [p-value]—were positively enriched for ASD-related gene sets (summarized in **Supplementary Tables S4**)  Click here for additional data file

Genes (6): HCN1, IDH3G, NR2F1, PLP1, RUNDC1, TGM2
Column: Table_4.XLSX-ASD-related_risk-Unnamed_295
Caption: by fold-change signs x –log10 [p-value]—were positively enriched for ASD-related gene sets (summarized in **Supplementary Tables S4**)  Click here for additional data file

Genes (6): FBXO8, IQSEC2, NPM2, NR3C2, PREX1, RUNDC3B
Column: Table_4.XLSX-ASD-related_risk-Unnamed_296
Caption: by fold-change signs x –log10 [p-value]—were positively enriched for ASD-related gene sets (summarized in **Supplementary Tables S4**)  Click here for additional data file

Genes (6): DEPP1, KCNMA1, NRCAM, PTPRN, S100G, SLC12A5
Column: Table_4.XLSX-ASD-related_risk-Unnamed_297
Caption: by fold-change signs x –log10 [p-value]—were positively enriched for ASD-related gene sets (summarized in **Supplementary Tables S4**)  Click here for additional data file

Genes (6): CHD6, GOT2, KCNQ2, NRP2, SAT1, SCAMP2
Column: Table_4.XLSX-ASD-related_risk-Unnamed_298
Caption: by fold-change signs x –log10 [p-value]—were positively enriched for ASD-related gene sets (summarized in **Supplementary Tables S4**)  Click here for additional data file

Genes (6): ALDH9A1, IQSEC2, MACROD2, NRXN1, PTPN3, SCNN1D
Column: Table_4.XLSX-ASD-related_risk-Unnamed_299
Caption: by fold-change signs x –log10 [p-value]—were positively enriched for ASD-related gene sets (summarized in **Supplementary Tables S4**)  Click here for additional data file

Genes (6): CDH5, MED12, NFYC, NRXN2, SCP2, USP22
Column: Table_4.XLSX-ASD-related_risk-Unnamed_300
Caption: by fold-change signs x –log10 [p-value]—were positively enriched for ASD-related gene sets (summarized in **Supplementary Tables S4**)  Click here for additional data file

Genes (6): ENTR1, FBN1, NRXN3, SEC61A1, USP9X, VDAC3
Column: Table_4.XLSX-ASD-related_risk-Unnamed_301
Caption: by fold-change signs x –log10 [p-value]—were positively enriched for ASD-related gene sets (summarized in **Supplementary Tables S4**)  Click here for additional data file

Genes (6): ABTB1, FRMPD4, GRM4, NSD1, PON2, SH2B1
Column: Table_4.XLSX-ASD-related_risk-Unnamed_302
Caption: by fold-change signs x –log10 [p-value]—were positively enriched for ASD-related gene sets (summarized in **Supplementary Tables S4**)  Click here for additional data file

Genes (6): ATXN1, CYB5B, ELOVL4, GLRA2, NTNG1, SIK3
Column: Table_4.XLSX-ASD-related_risk-Unnamed_303
Caption: by fold-change signs x –log10 [p-value]—were positively enriched for ASD-related gene sets (summarized in **Supplementary Tables S4**)  Click here for additional data file

Genes (6): CKMT1B, FXYD5, HSD11B1, NTRK1, SLC25A23, SLC25A39
Column: Table_4.XLSX-ASD-related_risk-Unnamed_304
Caption: by fold-change signs x –log10 [p-value]—were positively enriched for ASD-related gene sets (summarized in **Supplementary Tables S4**)  Click here for additional data file

Genes (6): EML2, HUWE1, MAP3K9, NTRK3, PDK4, SLC25A6
Column: Table_4.XLSX-ASD-related_risk-Unnamed_305
Caption: by fold-change signs x –log10 [p-value]—were positively enriched for ASD-related gene sets (summarized in **Supplementary Tables S4**)  Click here for additional data file

Genes (6): IL1RAPL1, MMP24, NPC2, NUAK1, PLPP7, SLC38A3
Column: Table_4.XLSX-ASD-related_risk-Unnamed_306
Caption: by fold-change signs x –log10 [p-value]—were positively enriched for ASD-related gene sets (summarized in **Supplementary Tables S4**)  Click here for additional data file

Genes (6): DPP6, IMMP2L, KDM5C, NUP133, SLC6A8, TRIP6
Column: Table_4.XLSX-ASD-related_risk-Unnamed_307
Caption: by fold-change signs x –log10 [p-value]—were positively enriched for ASD-related gene sets (summarized in **Supplementary Tables S4**)  Click here for additional data file

Genes (6): ITGB3, KLC1, NQO1, NXPH1, PRSS3, SLC7A7
Column: Table_4.XLSX-ASD-related_risk-Unnamed_308
Caption: by fold-change signs x –log10 [p-value]—were positively enriched for ASD-related gene sets (summarized in **Supplementary Tables S4**)  Click here for additional data file

Genes (6): KCNQ3, NCALD, OCRL, SMAP2, TGFBR2, THRA
Column: Table_4.XLSX-ASD-related_risk-Unnamed_309
Caption: by fold-change signs x –log10 [p-value]—were positively enriched for ASD-related gene sets (summarized in **Supplementary Tables S4**)  Click here for additional data file

Genes (6): CIMAP1D, F8A1, FERMT2, MBD5, PRR12, SORBS1
Column: Table_4.XLSX-ASD-related_risk-Unnamed_310
Caption: by fold-change signs x –log10 [p-value]—were positively enriched for ASD-related gene sets (summarized in **Supplementary Tables S4**)  Click here for additional data file

Genes (6): DCAF12, HK1, NF1, OPHN1, PRKCG, SPATA13
Column: Table_4.XLSX-ASD-related_risk-Unnamed_311
Caption: by fold-change signs x –log10 [p-value]—were positively enriched for ASD-related gene sets (summarized in **Supplementary Tables S4**)  Click here for additional data file

Genes (6): AHDC1, AKR1C3, AP2A2, NIPA1, OR1C1, SPDYC
Column: Table_4.XLSX-ASD-related_risk-Unnamed_312
Caption: by fold-change signs x –log10 [p-value]—were positively enriched for ASD-related gene sets (summarized in **Supplementary Tables S4**)  Click here for additional data file

Genes (6): HIVEP3, KIAA0232, LRP4, NIPA2, OR2M4, SPINK5
Column: Table_4.XLSX-ASD-related_risk-Unnamed_313
Caption: by fold-change signs x –log10 [p-value]—were positively enriched for ASD-related gene sets (summarized in **Supplementary Tables S4**)  Click here for additional data file

Genes (6): AXL, FBXL16, MBOAT7, OR2T10, SCN1B, STAM
Column: Table_4.XLSX-ASD-related_risk-Unnamed_314
Caption: by fold-change signs x –log10 [p-value]—were positively enriched for ASD-related gene sets (summarized in **Supplementary Tables S4**)  Click here for additional data file

Genes (6): CMTM3, MACF1, MECP2, OR52M1, SLC22A17, STARD10
Column: Table_4.XLSX-ASD-related_risk-Unnamed_315
Caption: by fold-change signs x –log10 [p-value]—were positively enriched for ASD-related gene sets (summarized in **Supplementary Tables S4**)  Click here for additional data file

Genes (6): NLGN4X, OTX1, PAM, PRDX6, SMARCA4, SUCLG2
Column: Table_4.XLSX-ASD-related_risk-Unnamed_316
Caption: by fold-change signs x –log10 [p-value]—were positively enriched for ASD-related gene sets (summarized in **Supplementary Tables S4**)  Click here for additional data file

Genes (6): CKMT1A, HLA-E, KDM4B, NR2F1, OXT, TBC1D23
Column: Table_4.XLSX-ASD-related_risk-Unnamed_317
Caption: by fold-change signs x –log10 [p-value]—were positively enriched for ASD-related gene sets (summarized in **Supplementary Tables S4**)  Click here for additional data file

Genes (6): AKAP9, BIN1, OXTR, RPS15A, TERF2, THAP5
Column: Table_4.XLSX-ASD-related_risk-Unnamed_318
Caption: by fold-change signs x –log10 [p-value]—were positively enriched for ASD-related gene sets (summarized in **Supplementary Tables S4**)  Click here for additional data file

Genes (6): CBS, DBI, GNAZ, P2RX5, THSD7A, VPS33B
Column: Table_4.XLSX-ASD-related_risk-Unnamed_319
Caption: by fold-change signs x –log10 [p-value]—were positively enriched for ASD-related gene sets (summarized in **Supplementary Tables S4**)  Click here for additional data file

Genes (6): DOCK4, FGFBP3, IL17RB, MCF2, P4HA2, TM4SF19
Column: Table_4.XLSX-ASD-related_risk-Unnamed_320
Caption: by fold-change signs x –log10 [p-value]—were positively enriched for ASD-related gene sets (summarized in **Supplementary Tables S4**)  Click here for additional data file

Genes (6): CHN1, FOXP1, PACS1, PTPRT, SERF2, TNFRSF8
Column: Table_4.XLSX-ASD-related_risk-Unnamed_321
Caption: by fold-change signs x –log10 [p-value]—were positively enriched for ASD-related gene sets (summarized in **Supplementary Tables S4**)  Click here for additional data file

Genes (6): FOXP2, KANK1, PAH, SYP, TMOD2, TOR1AIP2
Column: Table_4.XLSX-ASD-related_risk-Unnamed_322
Caption: by fold-change signs x –log10 [p-value]—were positively enriched for ASD-related gene sets (summarized in **Supplementary Tables S4**)  Click here for additional data file

Genes (6): GATM, PARD3B, SORBS3, SV2B, TPTE, TTBK2
Column: Table_4.XLSX-ASD-related_risk-Unnamed_323
Caption: by fold-change signs x –log10 [p-value]—were positively enriched for ASD-related gene sets (summarized in **Supplementary Tables S4**)  Click here for additional data file

Genes (6): GRM8, KHDRBS2, PRKN, SEC14L1, TRIM17, YBX1
Column: Table_4.XLSX-ASD-related_risk-Unnamed_324
Caption: by fold-change signs x –log10 [p-value]—were positively enriched for ASD-related gene sets (summarized in **Supplementary Tables S4**)  Click here for additional data file

Genes (6): CAMK1D, KPTN, MSN, PAX5, SH3BP4, TRPM5
Column: Table_4.XLSX-ASD-related_risk-Unnamed_325
Caption: by fold-change signs x –log10 [p-value]—were positively enriched for ASD-related gene sets (summarized in **Supplementary Tables S4**)  Click here for additional data file

Genes (6): APOE, MAPKAPK3, MEF2C, PAK3, PAX6, TSPAN17
Column: Table_4.XLSX-ASD-related_risk-Unnamed_326
Caption: by fold-change signs x –log10 [p-value]—were positively enriched for ASD-related gene sets (summarized in **Supplementary Tables S4**)  Click here for additional data file

Genes (6): ABCF3, ACY1, CDKN1A, PCDH10, TUSC1, XPO7
Column: Table_4.XLSX-ASD-related_risk-Unnamed_327
Caption: by fold-change signs x –log10 [p-value]—were positively enriched for ASD-related gene sets (summarized in **Supplementary Tables S4**)  Click here for additional data file

Genes (6): CNTN3, KIF1A, PCDH15, PWWP2B, SIPA1, TYW5
Column: Table_4.XLSX-ASD-related_risk-Unnamed_328
Caption: by fold-change signs x –log10 [p-value]—were positively enriched for ASD-related gene sets (summarized in **Supplementary Tables S4**)  Click here for additional data file

Genes (6): ABLIM2, FAN1, PCDH19, TULP4, UBN2, XPR1
Column: Table_4.XLSX-ASD-related_risk-Unnamed_329
Caption: by fold-change signs x –log10 [p-value]—were positively enriched for ASD-related gene sets (summarized in **Supplementary Tables S4**)  Click here for additional data file

Genes (6): CEBPD, FCHO1, NRXN1, PCDH9, SCN4B, UGT1A1
Column: Table_4.XLSX-ASD-related_risk-Unnamed_330
Caption: by fold-change signs x –log10 [p-value]—were positively enriched for ASD-related gene sets (summarized in **Supplementary Tables S4**)  Click here for additional data file

Genes (6): GJA1, MAPK13, NRXN2, PER1, UGT1A10, UNC13A
Column: Table_4.XLSX-ASD-related_risk-Unnamed_331
Caption: by fold-change signs x –log10 [p-value]—were positively enriched for ASD-related gene sets (summarized in **Supplementary Tables S4**)  Click here for additional data file

Genes (6): KIFAP3, NRXN3, OLFM1, PHF2, PLIN2, UGT1A3
Column: Table_4.XLSX-ASD-related_risk-Unnamed_332
Caption: by fold-change signs x –log10 [p-value]—were positively enriched for ASD-related gene sets (summarized in **Supplementary Tables S4**)  Click here for additional data file

Genes (6): CAMSAP1, FGD1, PHRF1, PSME1, TOX2, UGT1A4
Column: Table_4.XLSX-ASD-related_risk-Unnamed_333
Caption: by fold-change signs x –log10 [p-value]—were positively enriched for ASD-related gene sets (summarized in **Supplementary Tables S4**)  Click here for additional data file

Genes (6): GABRA3, IPCEF1, PIK3CG, PRRC2B, TDP1, UGT1A5
Column: Table_4.XLSX-ASD-related_risk-Unnamed_334
Caption: by fold-change signs x –log10 [p-value]—were positively enriched for ASD-related gene sets (summarized in **Supplementary Tables S4**)  Click here for additional data file

Genes (6): FAM174B, GPHN, LGALS3, PIK3R2, UGT1A6, ZC3H4
Column: Table_4.XLSX-ASD-related_risk-Unnamed_335
Caption: by fold-change signs x –log10 [p-value]—were positively enriched for ASD-related gene sets (summarized in **Supplementary Tables S4**)  Click here for additional data file

Genes (6): DOP1A, GRIK2, LRP3, PITX1, RAB5C, UGT1A7
Column: Table_4.XLSX-ASD-related_risk-Unnamed_336
Caption: by fold-change signs x –log10 [p-value]—were positively enriched for ASD-related gene sets (summarized in **Supplementary Tables S4**)  Click here for additional data file

Genes (6): AP3B2, CD14, HDAC4, PLCB1, UBA1, UGT1A8
Column: Table_4.XLSX-ASD-related_risk-Unnamed_337
Caption: by fold-change signs x –log10 [p-value]—were positively enriched for ASD-related gene sets (summarized in **Supplementary Tables S4**)  Click here for additional data file

Genes (6): GDAP1L1, HERC2, PLN, RPS6, SYNE1, UGT1A9
Column: Table_4.XLSX-ASD-related_risk-Unnamed_338
Caption: by fold-change signs x –log10 [p-value]—were positively enriched for ASD-related gene sets (summarized in **Supplementary Tables S4**)  Click here for additional data file

Genes (6): DPP10, HOXA1, KCNC3, PLXNA4, SEC11A, UNC79
Column: Table_4.XLSX-ASD-related_risk-Unnamed_339
Caption: by fold-change signs x –log10 [p-value]—were positively enriched for ASD-related gene sets (summarized in **Supplementary Tables S4**)  Click here for additional data file

Genes (6): GLIS3, HRAS, LRRC4B, POGZ, TRAPPC9, USP15
Column: Table_4.XLSX-ASD-related_risk-Unnamed_340
Caption: by fold-change signs x –log10 [p-value]—were positively enriched for ASD-related gene sets (summarized in **Supplementary Tables S4**)  Click here for additional data file

Genes (6): ACLY, FAM241B, ICA1, IRF9, PON1, USP29
Column: Table_4.XLSX-ASD-related_risk-Unnamed_341
Caption: by fold-change signs x –log10 [p-value]—were positively enriched for ASD-related gene sets (summarized in **Supplementary Tables S4**)  Click here for additional data file

Genes (6): DYNLT1, JMJD1C, MAP1B, PPP1R1B, SCAMP5, VAV3
Column: Table_4.XLSX-ASD-related_risk-Unnamed_342
Caption: by fold-change signs x –log10 [p-value]—were positively enriched for ASD-related gene sets (summarized in **Supplementary Tables S4**)  Click here for additional data file

Genes (6): F12, ITGB1, KAT6A, LLGL1, PPP2R1B, VCP
Column: Table_4.XLSX-ASD-related_risk-Unnamed_343
Caption: by fold-change signs x –log10 [p-value]—were positively enriched for ASD-related gene sets (summarized in **Supplementary Tables S4**)  Click here for additional data file

Genes (6): CACNA2D2, HEY2, KCND2, LRRC41, PPP2R5D, VSIG4
Column: Table_4.XLSX-ASD-related_risk-Unnamed_344
Caption: by fold-change signs x –log10 [p-value]—were positively enriched for ASD-related gene sets (summarized in **Supplementary Tables S4**)  Click here for additional data file

Genes (6): DHX30, KCND3, MT1M, NGEF, PREX1, WDR33
Column: Table_4.XLSX-ASD-related_risk-Unnamed_345
Caption: by fold-change signs x –log10 [p-value]—were positively enriched for ASD-related gene sets (summarized in **Supplementary Tables S4**)  Click here for additional data file

Genes (6): B2M, KDM6B, LCMT1, PRICKLE1, RAP1GAP2, WNT7B
Column: Table_4.XLSX-ASD-related_risk-Unnamed_346
Caption: by fold-change signs x –log10 [p-value]—were positively enriched for ASD-related gene sets (summarized in **Supplementary Tables S4**)  Click here for additional data file

Genes (6): ANKRD17, HSDL2, KIF5C, OSBPL10, PRICKLE2, WNT9A
Column: Table_4.XLSX-ASD-related_risk-Unnamed_347
Caption: by fold-change signs x –log10 [p-value]—were positively enriched for ASD-related gene sets (summarized in **Supplementary Tables S4**)  Click here for additional data file

Paper: PMC9978779 (part 4 of 5)
